Paper: PMC4376348
Source: Rummagene, which extracts columns of genes from supplementary tables. Genes are given as human symbols even where the study used another organism, and not in the table's order.

Column: 12859_2015_510_MOESM5_ESM.txt--SampleID
Genes (54): ANLN, APPBP2, ATXN3, AURKA, CCL5, CCNA1, CCND2, CD38, CDC25B, CDK1, CENPA, CLC, CPA3, CSTA, DDX53, DLGAP5, DYNLL2, ERC1, ETV6, GGNBP2, GIMAP6, HGF, IL36B, KIF1B, KIF1C, KRAS, LATS2, LOC728392, MAF, MBD3, MND1, MPO, MS4A3, MTERF4, NAV1, NDC80, OLFM4, PCLAF, PIAS1, PSMB6, RNASE2, RNASE3, SESN1, SKA3, SLC30A7, SPC25, STAR, STK38, TMIE, TOP2A, YARS2, ZBTB10, ZNF384, ZWINT

Column: 12859_2015_Article_510.nxml--Unnamed_0
Caption: signature best distinguishes the AML LSC- sub-population based on FAIME.5 profiles, and a new **2**  Identified 30-gene and 25-gene signaturesAPPBP2ATXN3CCND2DYNLL2ERC1ETV6GGNBP2GIMAP6KIF1BKIF1CKRASLOC728392MAFMPOMTERFD2NAV1PIAS1PSMB6SESN1SLC30A7STK38TMIEYARS2ZBTB10ZNF384
Genes (30): ANLN, AURKA, CCL5, CCNA1, CD38, CDC25B, CDK1, CENPA, CLC, CPA3, CSTA, DDX53, DLGAP5, HGF, IL36B, LATS2, MBD3, MND1, MPO, MS4A3, NDC80, OLFM4, PCLAF, RNASE2, RNASE3, SKA3, SPC25, STAR, TOP2A, ZWINT

Column: 12859_2015_Article_510.nxml--Unnamed_4
Genes (25): APPBP2, ATXN3, CCND2, DYNLL2, ERC1, ETV6, GGNBP2, GIMAP6, KIF1B, KIF1C, KRAS, LOC728392, MAF, MPO, MTERF4, NAV1, PIAS1, PSMB6, SESN1, SLC30A7, STK38, TMIE, YARS2, ZBTB10, ZNF384
